Paper: PMC6858068
Source: Rummagene, which extracts columns of genes from supplementary tables. Genes are given as human symbols even where the study used another organism, and not in the table's order.

Column: elife-48434-fig1-data2.xlsx-Unt_vs_Ricin_combo-Symbol; elife-48434-fig1-data2.xlsx-Unt_vs_Ricin_rep_1-Symbol; elife-48434-fig1-data2.xlsx-Unt_vs_Ricin_rep_2-Symbol; elife-48434-fig1-data2.xlsx-Unt_vs_Retro_combo-Symbol; elife-48434-fig1-data2.xlsx-Unt_vs_Retro_rep_1-Symbol; and 10 more
Caption: a drug and that of its target (Giaever et al., 1999; Parsons et al., **2**)  Results for single gene screens
Genes (281): SNX6 EIF3F RAB5A CSNK2A1 PPP2R1A HSP90AA1 PCDHB12 B4GALT1 SEC24B ZFHX2 TRMT2B TMED10 STOML1 NAA25 MCL1 GAREM2 HLTF SPEG CUL4B PSMB6 FBL AQP4 TRAPPC2L COPB2 ATP5F1B ARHGAP45 NUDT22 DCAF12 SRPRB RPL4 HUWE1 RAB1A BAG6 EAPP GOLGB1 FAM24A SEC16B HERPUD2 AGAP9 RHOT1 PSMD11 DHX9 RPL31 SNRPD3 EIF3H GPIHBP1 PRSS56 PATL1 TUBB ZNF862 WDR43 LRRN4CL RAB14 SMC3 PRKDC UBE2Z PRPF39 SAR1A RPS4Y2 RHOXF2B CREBBP ATP23 SUCO GSTA2 CCT4 ARL5A HOXA4 NFS1 TRAPPC5 AP2A1 TRRAP DCTN1 ERP44 MAT2B CCT3 KLK5 RPLP2 DNAJC16 RRS1 LIN7B COPA HSP90AB1 CCNA2 TRPA1 GTSF1L CARM1 ST3GAL4 YBX1 UTP18 MGAT3 SMARCC1 COG3 PITPNB G3BP1 PSMA7 DCLK2 KRTAP5-1 RPN2 RPS6 RPL7 RPL35A MGAT5 SLC18A2 SF3A1 IGF2BP1 RPL7L1 SF3B2 MGAT2 RAD21 BCAR3 NEDD8 EIF3D ELOVL5 RTF1 RAB4A H1-2 APC2 VPS53 ARHGEF28 NARS1 GOLGA8B DYM KRTAP10-3 CEL TRAPPC11 AFG2B EIF3L MRAP2 KHSRP ACBD3 UCK2 PIGO WDR11 ILF3 TMED5 TRIM41 PTPN1 ARF1 PSMC1 COPS4 DTWD2 SYNC NRCAM SLC47A1 RNF144B TMEM79 RPL26 AKAP9 ARL1 PNPO COG4 COPB1 UBR4 VPS50 COL8A2 DDX3Y STX16 ILF2 SPPL3 SEC16A UGP2 SEC23A RAB3GAP1 ESF1 EXTL1 SPATA12 MRPL51 HDX ANP32B GMDS SYNCRIP MRPL54 ANAPC2 ASAP1 MATR3 CHRNA4 AP1M1 EIF5A RPL30 P2RY6 PSMC4 CHRNA7 WDR3 TRAPPC8 ABCB11 DCAF13 BRICD5 UBA3 SGTA SURF4 GGA3 SEC24A TFG DGAT1 STK17B KDM1A THOC5 TMED2 ARCN1 PSMD3 GAL3ST4 TRAPPC3 TMEM121B SREBF2 ARMCX3 GOLGA1 QSOX2 TTK SEC23IP SAMM50 MYBL2 CBLN1 GET3 IFFO1 BOD1L1 ARL5B PAQR3 NAA50 SEC23B PHRF1 PSMD2 EIF4G1 VPS54 AP3D1 PPP1R8 CHAF1A ARHGAP28 GOLIM4 BCORL1 TDG SCFD1 RRM1 HIC2 HLCS AKAP7 SON RPS25 RPL35 HACD3 PTMA EIF3A SEC24C TRAPPC2 SRP54 PSMD1 FHL5 ULK2 HR PHF3 CLUH PSMC6 VPS35 AMY2A IARS2 ATP5F1A COX7C VPS26A ZC3H18 SCGB1C1 VPS52 EIF6 UTP20 HNRNPK RAB1B TM9SF4 BRD7 SLC26A1 TNFRSF19 PLEKHO1 VCP SEC22B RAB2A SLITRK6 NR2F2 ACE2 RPL27 TMEM185A POLE FOXJ1 SPCS3 GRIPAP1
